Paper: PMC4627065
Gene lists read by software from the paper's tables and supplementary files (Rummagene). Names were converted to human gene symbols, whatever the organism studied; row order is not kept.

Column: supp_gkv780_nar-03715-z-2014-File009.xlsx-TableS6-Unnamed_2
Caption: SUPPLEMENTARY DATA
Genes (7): GATA1 HNF1B NFYA RUNX1 SRF STAT1 ZEB1
